Paper: PMC7545147
Gene lists read by software from the paper's tables and supplementary files (Rummagene). Names were converted to human gene symbols, whatever the organism studied; row order is not kept.

Column: supp_gr.265520.120_Supplemental_Table_S5.xlsx-Hoja1-Unnamed_1
Caption: Supplemental Material
Genes (214): ALX3, ATF4, BACH2, BARHL2, BARX1, BCL6B, BHLHE22, BHLHE23, BSX, CDX1, CDX2, CEBPA, CEBPB, CEBPD, CEBPE, CEBPG, CUX1, CUX2, DBP, DLX6, DMRT3, DUX4, DUXA, E2F2, EMX1, EMX2, EN1, EOMES, ESRRB, ESX1, EVX1, EVX2, FOS, FOSL1, FOSL2, FOXA1, FOXB1, FOXC1, FOXC2, FOXD1, FOXD2, FOXF2, FOXG1, FOXH1, FOXI1, FOXK1, FOXK2, FOXL1, FOXO3, FOXO4, FOXO6, FOXP1, FOXP2, FOXP3, GATA2, GATA3, GATA5, GATA6, GBX1, GBX2, GRHL1, GRHL2, GSC, GSC2, GSX1, GSX2, HESX1, HLF, HMBOX1, HNF1A, HNF1B, HNF4G, HOXA10, HOXA13, HOXA2, HOXA5, HOXB13, HOXB2, HOXB3, HOXC10, HOXC11, HOXC12, HOXC13, HOXD11, HOXD12, HOXD13, HSF1, HSF2, HSF4, IRF1, IRF2, IRF3, IRF4, IRF5, IRF7, IRF8, IRF9, ISL2, ISX, JUNB, JUND, LBX1, LBX2, LEF1, LHX2, LHX6, LHX9, LMX1A, LMX1B, MAFF, MAFG, MAFK, MEF2A, MEF2B, MEF2C, MEF2D, MEIS1, MEIS3, MEOX1, MEOX2, MIXL1, MNX1, MSC, MSX1, MSX2, MYBL2, MYF6, NFATC2, NFATC3, NFE2L2, NFIL3, NKX3-1, NKX6-1, NKX6-2, NOTO, NR2F2, NR3C1, NR4A1, NRL, OLIG1, OLIG2, OLIG3, ONECUT1, ONECUT2, ONECUT3, OTX1, OTX2, PAX3, PAX4, PAX7, PBX1, PDX1, PHOX2A, PITX3, PKNOX1, POU1F1, POU2F1, POU2F2, POU3F1, POU3F2, POU3F3, POU3F4, POU4F1, POU4F2, POU4F3, POU5F1, POU5F1B, POU6F1, POU6F2, PRDM1, PROP1, PRRX1, RAX, RAX2, RORA, RORB, RORC, RUNX1, SCRT1, SCRT2, SHOX, SIX1, SIX2, SOX10, SOX13, SOX15, SOX21, SOX4, SOX8, SOX9, SRF, SRY, STAT1, STAT3, TBR1, TBX19, TCF7L1, TCF7L2, TEAD1, TEAD2, TEAD3, TEAD4, TEF, TFAP4, TGIF1, UNCX, VAX1, VAX2, VENTX, VSX1, VSX2, ZNF24, ZNF384, ZNF410

Column: supp_gr.265520.120_Supplemental_Table_S6.xlsx-Hoja1-Unnamed_2
Caption: Supplemental Material
Genes (62): FOXA1, FOXA2, FOXA3, FOXB1, FOXB2, FOXC1, FOXC2, FOXD1, FOXD2, FOXD3, FOXD4, FOXD4L1, FOXD4L3, FOXD4L4, FOXD4L5, FOXD4L6, FOXE1, FOXE3, FOXF1, FOXF2, FOXG1, FOXH1, FOXI1, FOXI2, FOXI3, FOXJ1, FOXJ2, FOXJ3, FOXK1, FOXK2, FOXL1, FOXL2, FOXM1, FOXN1, FOXN2, FOXN3, FOXN4, FOXO1, FOXO3, FOXO4, FOXO6, FOXP1, FOXP2, FOXP3, FOXP4, FOXQ1, FOXR1, FOXR2, FOXS1, IRF1, IRF2, IRF3, IRF4, IRF5, IRF6, IRF7, IRF8, IRF9, MEF2A, MEF2B, MEF2C, MEF2D

Column: supp_gr.265520.120_Supplemental_Table_S8.xlsx-Hoja1-Supplemental_Table_S8_Genes_included_in_co-regulated_chromatin_regions_Gene_pair_selected_for_downstream_analysis_is_shaded
Caption: Supplemental Material
Genes (14): ADAM10, ADAM22, ADIPOR1, AK3, ANKS6, APOL2, ARHGEF12, BRMS1L, COMMD3, CSRP1, FAM219B, FANCC, FECH, GLCCI1

Column: supp_gr.265520.120_Supplemental_Table_S8.xlsx-Hoja1-Unnamed_1
Caption: Supplemental Material
Genes (14): APOL1, BMI1, COX5A, CYB5R1, GALNT12, GRIK4, ICA1, MBIP, MINDY2, NARS1, NAV1, PTCH1, RCL1, SRI

Column: supp_gr.265520.120_Supplemental_Table_S8.xlsx-Hoja1-Unnamed_2
Caption: Supplemental Material
Genes (14): GLRX2, GMPR, HMGN3, IFRD2, IQGAP2, ITGAV, MARVELD2, METTL5, MKX, MSANTD4, NDUFC2, NIT2, NXPE1, OSBPL1A

Column: supp_gr.265520.120_Supplemental_Table_S8.xlsx-Hoja1-Unnamed_3
Caption: Supplemental Material
Genes (13): ALG8, ATXN1, CDC73, F2R, FAM171B, IMPACT, KBTBD3, LCA5, NXPE4, OCLN, ODAD2, TOMM70, UBR3

Column: supp_gr.265520.120_Supplemental_Table_S8.xlsx-Hoja1-Unnamed_4
Caption: Supplemental Material
Genes (13): PELI1, PERP, PRDM5, PURA, RDX, RHOQ, RNF133, RRAGD, SEC63, SPTLC1, STAT4, TK2, UBA5

Column: supp_gr.265520.120_Supplemental_Table_S8.xlsx-Hoja1-Unnamed_5
Caption: Supplemental Material
Genes (13): ANKRD6, ARFGEF3, CKLF, CRIPT, FDX1, IARS1, IGIP, LGALSL, MYO1B, NDNF, NPHP3, OSTM1, RNF148

Column: supp_gr.265520.120_Supplemental_Table_S3.xlsx-All_de_novo_peaks_with_genes-Unnamed_4
Caption: Supplemental Material
Genes (352): ABL2, ACACB, ACADSB, ACOXL, ACVR2A, ADAM9, ADGRB3, ADRB2, ADSS2, AHI1, AIG1, AJAP1, AKAP6, ALCAM, ALDH3A2, ALG3, ANKRD50, ANO10, ANO5, ANO6, AP5M1, ARHGAP32, ARHGAP42, ARMC10, ASCC3, ATG10, ATPSCKMT, AVPI1, BCKDHB, BMP4, BMP6, BMPR2, BTBD3, BTD, CADM1, CALCRL, CAPN2, CARMIL1, CAV2, CCDC134, CCDC144A, CCDC39, CCSAP, CD28, CD300A, CDHR3, CDK14, CDV3, CECR2, CENATAC, CFAP44, CFAP54, CHCHD10, CHD7, CLMN, CNBP, COL24A1, COPS9, CPD, CPEB2, CPEB3, CPEB4, CPED1, CREB5, CTIF, CTNNA2, CTNNA3, CTSO, DCBLD1, DCC, DCTD, DDB1, DDIT4, DDX10, DENND2C, DISC1, DMRT2, DNAJC24, DPYD, DST, DUSP22, DYNLT1, E2F6, EDN1, EDNRB, EIF2AK4, EIF3A, EIF3G, EIF5B, ELMOD2, EPB41L1, EPHA6, EPHX2, ERMP1, ESR1, ETV1, ETV5, EXTL2, EYA2, FAM161A, FAM174A, FAM221A, FANCC, FAT4, FBXO16, FBXW7, FDX1, FGD4, FITM2, FLI1, FMN1, FN1, FOXP2, FRRS1, G6PC3, GADD45A, GALNT3, GAREM1, GAS6, GBE1, GFI1, GGH, GLIS3, GNL2, GOLT1B, GPD2, GRB7, H1-6, HBD, HEY1, HGF, HOOK1, HYCC2, ICE1, IFITM1, IFT74, IL12A, IL36A, IL6ST, INTS13, IPO11, ISLR, ITGA3, ITGA8, ITPRID2, JRKL, KAT6B, KCNMB2, KCNQ1, KIAA1217, KIT, KLF13, KLF3, KLHL9, KMT5B, KRAS, LAMA2, LAMC1, LAMP5, LAPTM4A, LEPR, LMO4, LRIG3, LURAP1L, LYPD6B, LYSMD4, MACIR, MAGI3, MAN2A1, MAP1LC3B2, MAP4K3, MAPKAPK2, MARS2, MB21D2, MBLAC2, MBOAT1, MC4R, MCC, MCFD2, MCTP2, MDK, MDM2, ME1, MFAP3L, MGST3, MIEF1, MMUT, MRPL32, MTHFD2L, MYO5B, MYO6, MYOF, NAA16, NAA35, NABP1, NAV2, NBEA, NDRG1, NDUFB7, NDUFS4, NECTIN3, NFE2L3, NFKBIZ, NNMT, NOMO1, NTAQ1, NUDT12, NUDT4, OAF, OXR1, P3H2, PAPSS2, PARD3, PARP6, PCMTD1, PDE5A, PDLIM5, PFN2, PHLDA1, PICALM, PKD2, PKP2, PLA2G15, PLCL1, PLK2, PLOD2, PMEPA1, POC1B, POU2AF3, PPARGC1A, PPAT, PPP1R10, PREP, PREPL, PRICKLE2, PRKCA, PRR15, PSAT1, PTGR3, PTPRG, PUS7, PXN, QDPR, RAB11FIP5, RAB28, RAB2B, RAP2B, RAPGEF4, RASSF8, RAVER2, RBM11, RBMS1, REEP3, RELL1, REPS1, RIMS1, RND3, RNF144A, RNF170, RPS6KC1, RRBP1, RTN3, S100A6, SAP130, SBF2, SCAMP5, SCARB2, SCUBE1, SEMA3A, SESN2, SH3GLB1, SHISA2, SIX4, SLC2A13, SLC30A1, SLC35A1, SLC36A4, SLC39A8, SLC48A1, SLC8A1, SMARCA5, SMOX, SNAI1, SNX18, SNX19, SNX24, SOCS2, SPART, SQOR, SRC, SSR1, ST3GAL5, STARD10, STARD13, STOM, SUCO, SULF2, SVIP, SYNM, SYT1, TAF4B, TAFA5, TBC1D12, TEAD1, TEX2, TGFA, TGFB2, THOC1, TIAM1, TIRAP, TLE1, TM9SF3, TMCC1, TMEM127, TMEM135, TMEM50B, TMEM59, TMEM65, TMTC2, TNC, TNFRSF1A, TNS3, TRIM32, TRIQK, TSLIG3B, TSR1, TSTD2, TTLL7, TWSG1, TXN, U2SURP, UBXN4, UGT2B17, UNC13B, USP48, UTRN, VEGFC, VRK2, WARS1, WDR19, WIPI1, XPR1, YOD1, ZC2HC1A, ZC3H6, ZNF33B, ZNF496, ZNF532, ZNF697, ZNF706, ZNF79, ZNF804A
